Paper: PMC8641697
Gene lists read by software from the paper's tables and supplementary files (Rummagene). Names were converted to human gene symbols, whatever the organism studied; row order is not kept.

Column: fphar-12-773562.nxml--Name
Caption: which was picked up using the cytoHubba plugin in Cytoscape software. As showed in **Table 2**  The Top 10 core target genes in PPI network ranked by MCC methodMLKLIL1BCASP8CASP1RIPK1TLR4NLRP3RIPK3TNFSTAT3
Genes (10): NLRP3, CASP8, TNF, CASP1, TLR4, STAT3, IL1B, MLKL, RIPK1, RIPK3
